Gene lists read by software from the paper's tables and supplementary files (Rummagene). Names were converted to human gene symbols, whatever the organism studied; row order is not kept.

Genes (8): RPS18, RPS19, RPS20, RPS21, RPS23, RPS24, RPS25, RPS26
Column: NA-OLF-D6NA00770H-s001.pdf-5-Unnamed_3

Paper: PMC13643389
